Paper: PMC2764139
Source: Rummagene, which extracts columns of genes from supplementary tables. Genes are given as human symbols even where the study used another organism, and not in the table's order.

Column: pone.0007609.s001.xls-Cancer-2000-2009_Ingenuity_Systems_Inc_All_rights_reserved
Caption: the most important cellular processes predicted to be affected in the Hnf4α null colon (**Figure S1**)  Classification of modified genes in Hnf4α colon null mice by biological function(0.35 MB XLS)  Click here for additional data file
Genes (444): AADAC ABAT ABCC1 ACE ACKR3 ACOT9 ADA ADORA2B ADRB1 AGT AGTR1 AKR1B10 ALAS1 ALCAM ALDH1B1 ALDOB ALDOC AMBP AMY2A ANLN ANXA1 AP2A2 AQP1 AQP3 AR AREG ARRB1 ATP1A2 ATP1B1 ATP2A2 ATXN1 AURKA AURKB B2M BACH1 BCL3 BDH1 BECN1 BIK BIRC5 BNIPL BRCA1 BTC BUB1B BZW1 C3 CA2 CABLES1 CACNA2D1 CAMK2N1 CAPG CAPN1 CAPN5 CAT CAV1 CAVIN2 CCDC28A CCDC88A CCL25 CCN2 CCNA2 CCNB1 CD1D CD36 CD48 CD52 CD53 CD68 CD79B CDC20 CDC25B CDC45 CDC6 CDCA5 CDCA7 CDCA8 CDH11 CDH2 CDKN1A CDKN1C CEBPA CENPB CEP55 CFB CHEK1 CITED1 CKS1B CLDN4 COTL1 CP CPEB4 CREB3L2 CRIP1 CSNK1E CSTA CTSS CXCR4 CYBA CYP2J2 CYTIP DBF4 DCN DDX39A DGAT2 DKK3 DNAJB9 DNMT1 DOCK1 DOK1 DPEP1 DPYD DSCC1 DTL DTYMK DUSP4 DUSP6 DUSP9 E2F2 EFEMP1 EFNA1 EGFR EGR1 EIF2S3 EIF4A2 ENPEP ENPP1 ENTPD1 EPB41L1 EPB41L3 EPHA2 EPHA4 EPHB2 ERCC6L ETS1 EYA2 FABP1 FABP2 FABP4 FANCA FAP FASN FBLN1 FBXO32 FDFT1 FDPS FEN1 FGF12 FGF13 FGFBP1 FHL2 FLCN FLI1 FOSL1 FOXM1 FST FYN G6PD GAB2 GABRB1 GABRP GAL GCG GCH1 GEM GHR GINS2 GIPC1 GJA1 GLIPR1 GNA11 GNG2 GORASP1 GPC3 GPRC5A GREB1 GRP GSN GSTA4 GUCA2B HBA2 HBD HBEGF HDAC1 HDAC11 HDAC5 HDAC9 HIF1A HK1 HK2 HLA-B HLA-E HMGCR HMMR HNF4A HPGD HSPA1B HSPB1 HSPB7 HSPB8 ID1 IDI1 IDO1 IER3 IFIT1 IGF2BP1 IGFBP3 IGFBP7 IKBKE IL18 IL1RN IL6R IL6ST IQGAP2 IRF4 ITGAL ITGAV ITGB2 ITLN1 ITPR3 JCHAIN KCNA5 KCNH1 KIF11 KIF20A KIF20B KIF23 KLF2 KLF9 KRT13 KRT18 KRT7 LATS2 LIMD2 LIPH LOX LPL LRP1 LRP8 MAD2L1 MAF MAFB MAP2K1 MAPK11 MBD1 MCAM MCL1 MCM2 MCM3 MCM4 MCM5 MCM7 MEF2C MEGF9 MELK MEP1A MFAP3L MIA MKI67 MLLT3 MLPH MSMO1 MSN MT1E MT1F MUC13 MUC16 MUC4 MVK MYCL MYLK NAIP NCOA7 NDRG1 NEK2 NEK6 NF2 NOTCH3 NOTCH4 NQO1 NR1H4 NRP1 NTS NUDT5 NUF2 OLR1 PAPSS2 PBK PCLAF PDE7A PDGFA PDGFC PDGFRA PDZK1IP1 PECAM1 PEG3 PFKP PHLDA1 PIK3IP1 PIK3R1 PIK3R3 PKD1 PKHD1 PLA2G10 PLA2G3 PLAC1 PLAUR PLD2 PLK1 PLK3 PLSCR4 PMAIP1 POLA1 POLE PPARA PPP2R2A PRC1 PRELP PREX1 PRIM1 PRKACB PRKCE PRKCH PRKD1 PRLR PRODH PROM2 PROS1 PRR5 PRSS23 PSAT1 PTK6 PTPN22 PTPRC PTPRR RAC3 RACGAP1 RAD51 RAD52 RARB RDH16 RDX RELB REPS2 RFC4 RGS4 RGS5 RIN1 RIPK3 RRM1 RRM2B RTN1 RTN4 RUNX2 SACM1L SCAMP1 SCG2 SCIN SCUBE2 SDC1 SELPLG SERTAD1 SFRP1 SKP2 SLC12A6 SLC19A1 SLC1A4 SLC27A2 SLC2A3 SLC34A2 SLC39A4 SLC39A5 SLC40A1 SLC52A1 SLC6A4 SLC7A11 SMOX SNRNP25 SNX7 SP100 SPC25 SPRY2 SPSB1 SQLE SST ST8SIA4 STIL STIM1 STK17B STMN2 STMN3 STXBP6 SULT1C2 SYK TAC1 TACC1 TACSTD2 TBX2 TEK TFAP2C TFF2 TFPI TGFB2 TGFBR3 TIAM1 TIMP3 TK1 TKFC TLCD3A TLR1 TM4SF1 TMSB10 TNFRSF12A TNFRSF13B TNFRSF17 TNFRSF1B TNIK TNK2 TOP2A TP53INP1 TPMT TRIP13 TRPV6 TSPO TTK TUBA4A TWF1 TYMS UBE2B UBE2C UHRF1 USP2 VANGL1 VEGFC VIM VOPP1 WAPL WASF1 WFDC2 XBP1 XDH YES1 YWHAG ZFPM2 ZNF185

Column: pone.0007609.s001.xls-Gastroentestinal_disease-2000-2009_Ingenuity_Systems_Inc_All_rights_reserved
Genes (171): ACKR3 ALAS1 ALDOB AMBP ANXA1 AQP3 AR AREG ATP2A2 AURKA BIRC5 BRCA1 BUB1B C3 CA2 CAMK2N1 CAPG CAPN5 CAV1 CCDC28A CCN2 CCNA2 CD36 CDC20 CDC25B CDC6 CDCA5 CDCA7 CDCA8 CDH2 CDKN1A CEP55 CHEK1 CLDN4 CPEB4 CRIP1 CTSS DDX39A DNAJB9 DPEP1 DPYD DSCC1 DUSP6 EFEMP1 EGFR EIF4A2 EPB41L3 EPHA2 EPHB2 FABP1 FABP2 FASN FEN1 FGF12 FLCN FST FYN GABRP GCH1 GINS2 GJA1 GNA11 GREB1 GRP GSN GUCA2B HBEGF HCK HDAC1 HDAC11 HDAC5 HDAC9 HIF1A HLA-E HMGCR IDI1 IGFBP3 IGFBP7 IL1RN IL6R IQGAP2 ITGAL ITGAV ITGB2 ITPR3 KIF20A KIF20B KRT18 KRT7 LIPH LRP8 MAD2L1 MAFB MAP2K1 MCAM MCM3 MCM4 MCM5 MELK MEP1A MKI67 MLPH MT1E MT1F MUC13 MVK NDRG1 NEK2 NEK6 NQO1 NR1H4 NUDT5 PAPSS2 PBK PCLAF PDGFA PDGFC PDGFRA PDZK1IP1 PECAM1 PEG3 PIK3R1 PLA2G3 PLAUR PLK1 PLSCR4 POLA1 POLE PPARA PRKACB PRSS23 PTPRC RAD51 RDX RFC4 RGS4 RRM1 RRM2B RTN1 SAA2 SDC1 SLC27A2 SLC2A3 SLC39A5 SLC52A1 SLC6A4 SLC7A11 SNRNP25 SPC25 SQLE STMN2 STXBP6 SULT1C2 TFPI TGFB2 TGFBR3 TIMP3 TK1 TM4SF1 TNFRSF1B TNIK TOP2A TRIP13 TTK TUBA4A TYMS UBE2C VEGFC VIM YES1 YWHAG

Column: pone.0007609.s001.xls-Genetic_disorder-2000-2009_Ingenuity_Systems_Inc_All_rights_reserved
Genes (456): ABAT ABCB10 ACAT2 ACE ACSL1 ACSL4 ACTA1 ADA ADAMTS15 ADAMTS18 ADCY7 ADORA2B ADRB1 AEBP1 AGPS AGT AGTR1 AKR1B10 ALCAM ALDH1A3 ALDH1B1 ALDH2 ALDOC AMMECR1 AMN AMY2A ANK2 ANKH APLNR APOB APOC2 AQP1 AQP3 AQP4 AR AREG ARRB1 ASPA ASPM ASPN ATP1A2 ATP1B1 ATP2A2 ATP6V0A2 ATXN1 ATXN10 AURKA AURKB AVPR2 B2M BBS7 BIRC5 BMP1 BRCA1 BTC BUB1B C3 CA12 CA13 CA2 CA4 CACNA2D1 CACNB2 CAMK2N1 CAPN5 CAV1 CBS CCDC50 CCN2 CCNA2 CCNB1 CD1D CD200 CD36 CD52 CD68 CD79A CD79B CDC20 CDC25B CDC6 CDCA5 CDCA7 CDCA8 CDH2 CDKN1A CDKN1C CDS1 CEBPA CEP55 CFB CFL2 CHEK1 CHKB CIT CKS1B CLCN2 CLDN4 CNBP CNKSR3 COL23A1 COL4A5 CP CPEB4 CPS1 CRBN CRIP1 CTSS CUBN CXCR4 CYBA CYBB CYP4V2 CYTIP DCN DDX39A DGAT2 DHCR7 DKK3 DNAJB6 DNAJB9 DNMT1 DPYSL3 DRD3 DSCC1 DUSP4 DUSP6 DUX4 E2F2 ECE1 EFEMP1 EGFR EGR1 EIF2S3 EIF4A2 ELOVL1 ENO2 ENPP1 EPB41L3 EPHA2 EPHA4 EPHB2 EPHB3 ESCO2 ETS1 FABP1 FABP4 FAM107A FANCA FASN FBLN1 FBP1 FDFT1 FDPS FEN1 FGF12 FGF13 FHL1 FHL2 FLCN FLI1 FOXM1 FOXN1 FOXP1 FST FYN G6PD GAB2 GABRB1 GABRP GAL GALE GBA2 GBE1 GCH1 GCNT2 GHR GINS2 GJA1 GJB2 GNA11 GNB4 GPAM GPC3 GPRC5A GPT GRHL2 GRP GSN GUCY1A1 GUCY1B1 HBD HBEGF HCK HDAC1 HDAC11 HDAC5 HDAC9 HEXB HIF1A HK2 HLA-B HLA-C HLA-DQA1 HLA-E HMGCR HMMR HNF4A HPGD HSPA1B HSPB1 HSPB8 HTR2B IDH1 IDI1 IDO1 IER3 IGFBP3 IGFBP7 IL17D IL18 IL1RN IL6R IL6ST IRF4 ITGAL ITGAV ITGB2 ITPR3 JCHAIN KCNA5 KCNK1 KDM5C KIF11 KIF5A KLC1 KRT13 KRT18 KRT7 LAMB1 LDB3 LDLR LGR5 LIPH LOX LPL LRAT LRP1 LRP8 MAD2L1 MAF MAFB MAOB MAP2 MAP2K1 MAPK11 MAPKAPK3 MARCKSL1 MBD1 MCAM MCL1 MCM2 MCM3 MCM4 MCM5 MCM6 MCM7 MEIS2 MELK MEP1A MERTK MLPH MLXIPL MMAB MMD MSMO1 MT1E MTHFR MUC13 MUC16 MVK NAGS NAIP NAP1L5 NBL1 NCOA7 NDRG1 NEK2 NEK6 NF2 NMU NOTCH3 NOTCH4 NPR2 NQO1 NR1D1 NR1H4 NTS NUDT5 OGN OPTN OTC PALM2AKAP2 PAPSS2 PBK PC PCLAF PDE7A PDGFA PDGFC PDGFRA PECAM1 PER1 PER3 PFKP PGRMC1 PHYH PIK3IP1 PIK3R1 PKD1 PKHD1 PKLR PKP1 PLA2G10 PLAUR PLK1 PLSCR4 POLA1 POLE POLG2 PPARA PPARGC1A PRC1 PRIM1 PRKACB PRKCE PRKCH PRLR PROCR PRODH PROS1 PRPH PRSS23 PSAT1 PTPN22 PTPRC QKI RAB11A RAC2 RAD51 RAD54L RAP1GAP2 RAPH1 RARB RASD2 RCSD1 RDH16 RDX REEP1 RELB RFC4 RGS13 RGS4 RGS5 RIMS1 RORC RP2 RRM1 RRM2B RTN1 RTN4 RUNX2 SAA2 SBF2 SCD5 SCG2 SCNN1B SCUBE2 SDC1 SELENOP SERPINI1 SGCB SLC12A6 SLC14A1 SLC16A2 SLC18A2 SLC1A4 SLC27A2 SLC27A4 SLC2A3 SLC2A9 SLC31A2 SLC34A2 SLC39A4 SLC39A5 SLC3A1 SLC40A1 SLC6A4 SLC7A9 SLFN5 SNRNP25 SORL1 SPC25 SQLE SRGAP3 SRR SST STIM1 STK17B STMN2 STXBP6 SULT1C2 SYK SYNJ1 TAC1 TACC1 TACSTD2 TGFBI TGFBR3 TGM5 TIAM1 TIMELESS TIMP3 TK1 TLR1 TMEM47 TNFRSF13B TNFRSF17 TNFRSF1B TOMM40 TOP2A TP53INP1 TPMT TRIP13 TSC22D3 TSPO TTR TUBA4A TYMS UBE2C UCHL1 UNC13D USP2 VANGL1 VEGFC VIM VLDLR WFDC2 WNK4 XBP1 XDH YES1 ZFP36L1 ZFPM2 ZNF385B ZNF624

Column: pone.0007609.s001.xls-Cell_death-2000-2009_Ingenuity_Systems_Inc_All_rights_reserved
Genes (291): ABCC1 ACSL4 ADA ADRB1 AGT AGTR1 ALDH1A3 ALDH2 ALDOC ANGPT4 ANLN ANXA1 AP2A2 AR ARC AREG ARG2 ARRB1 ATP1A2 ATP2A2 ATXN1 AURKA B2M BCL2L14 BCL3 BECN1 BIK BIRC5 BMP5 BNIPL BRCA1 BTC BUB1B C3 CABLES1 CACNB2 CADM1 CAPN1 CAT CAV1 CBS CCDC88A CCL25 CCN2 CCNA2 CCNB1 CD1D CD200 CD36 CD48 CD53 CD79B CDC20 CDC25B CDC45 CDC6 CDH2 CDKN1A CDKN1C CEBPA CHEK1 CIT CLCN2 CLIC4 CREB3L2 CSNK1E CSTA CTSS CXCR4 CYBA CYP2F1 CYP2J2 DCN DKK3 DNAJB6 DOCK1 DTYMK DUSP4 DUSP6 DUSP9 E2F2 E2F6 EAF2 EBF1 ECE1 EFNA1 EGFR EGR1 EPHA2 EPHA4 ESPL1 ETS1 EYA2 FABP1 FAM162A FANCA FAP FASN FBLN1 FBXO32 FDFT1 FEN1 FGL2 FHL2 FLI1 FOSL1 FOXM1 FOXP1 FST FYN G6PD GAB2 GAL GCG GFPT1 GHR GJA1 GJB2 GJC1 GLIPR1 GNG2 GORASP1 GPC3 GSN GUCA2B HBA2 HBEGF HCK HDAC1 HDAC5 HDAC9 HIF1A HK1 HK2 HLA-B HMMR HSPA1B HSPB1 HSPB8 HTR2B ID1 IDO1 IER3 IGFBP3 IGFBP7 IKBKE IL18 IL1RN IL6R IL6ST IQGAP2 IRF4 ITGAL ITGAV ITGB2 ITPR3 JMY KLF2 KRT18 LATS2 LDLR LRP1 MAD2L1 MAF MAFB MAOB MAP2K1 MAPK11 MBD1 MCL1 MCM2 MEF2C MERTK MIA MLLT3 MSN MT1E MT1F MYLK NAIP NCAPG2 NDRG1 NEK2 NEK6 NF2 NQO1 NR1D1 NR1H4 NRP1 NUF2 OLR1 OPTN PAK6 PDGFRA PECAM1 PEG3 PHLDA1 PIK3IP1 PIK3R1 PKD1 PLAC8 PLAUR PLD2 PLK1 PLK3 PMAIP1 POU2AF1 PPARA PPARGC1A PPP2R2A PRKCE PRKCH PRKD1 PRLR PRMT2 PROCR PRODH PROM2 PRPH PTPN22 PTPRC QKI RAC2 RAD51 RARB RDX REPS2 RGS10 RGS4 RIPK3 RORC RPS6KA5 RRM2B RTN1 RTN4 RUNX2 SATB1 SCG2 SCIN SDC1 SEMA7A SFRP1 SIGLEC12 SKP2 SLC18A2 SLC19A1 SLC2A3 SMOX SOAT1 SPC25 SPRR1A SPRY2 SRGN SST ST8SIA4 STK17B SYK TAC1 TACC1 TFAP2C TGFB2 TGFBI TGFBR3 TIAM1 TIMP3 TK1 TLR1 TMSB10 TNFRSF12A TNFRSF13B TNFRSF17 TNFRSF1B TOP2A TP53INP1 TSPO TTK TTR TYMS UBE2B UBE2C UGT8 USP18 USP2 VEGFC VOPP1 WAPL WASF1 XBP1 XDH YES1 ZFAND5

Column: pone.0007609.s001.xls-Cell_growth_and_proliferation-2000-2009_Ingenuity_Systems_Inc_All_rights_reserved
Genes (336): ACE2 ACKR3 ADA ADORA2B ADRB1 AEBP1 AGPS AGT AGTR1 AKR1B1 ANXA1 APLNR AQP4 AR AREG ATP6V0A2 AURKA B2M B3GNT3 B4GALT6 BCL3 BECN1 BIRC5 BMP1 BMP5 BNIPL BRCA1 BTC BUB1B C1QTNF3 C3 CABLES1 CADM1 CAMK2N1 CAPN1 CAT CAV1 CAV2 CCDC88A CCN2 CCNA2 CCNB1 CCNF CD1D CD36 CD48 CD79A CDC25B CDC45 CDC6 CDCA7 CDCA8 CDH2 CDHR2 CDKN1A CDKN1C CEBPA CENPB CFB CHEK1 CITED1 CKS1B CLDN4 CLSPN CNBP CORO1A CRIP1 CSNK1E CTSS CXCR4 CYBB CYP2J2 DBF4 DCN DHCR7 DKK3 DNAJB6 DNMT1 DOK1 DRD3 DTL DTYMK DUSP6 DUSP9 E2F2 E2F7 E2F8 EFNA1 EGFR EGR1 ENPEP ENPP1 ENTPD1 EPB41L3 EPHA2 EPHB2 EPHB3 ERO1A ERRFI1 ESPL1 ETS1 FABP1 FABP2 FABP4 FADS1 FAM107A FANCA FASN FBLN1 FBXO32 FDFT1 FGF13 FGFBP1 FGL2 FHL2 FLI1 FOSL1 FOXM1 FOXN1 FOXP1 FST FYN G6PD GAB2 GABRP GAL GCG GEM GHR GIPC1 GJA1 GJB2 GNA11 GNG2 GPC3 GRP GSN GUCA2B GUCY1A1 GUCY1B1 HBEGF HCK HDAC1 HDAC5 HDAC9 HEXB HIF1A HK1 HK2 HLA-E HMGCR HMMR HNF4A HPGD HSPB8 HTR2B ID1 IDO1 IER3 IGF2BP1 IGFBP3 IGFBP7 IL18 IL1RN IL6R IL6ST IRF4 ITCH ITGAL ITGAV ITGB2 KCNA5 KCNH1 KIF11 KIF20A KIF20B KIF2C KLF2 KLF9 LAMB1 LIPG LOX LRP1 LTBP3 LY6S MAD2L1 MAP2K1 MAPK11 MARCKSL1 MBD1 MCAM MCL1 MCM2 MCM3 MCM5 MCM7 MERTK MIA MKI67 MLLT3 MT1E MT1F MUC4 MYCL MYOF NDRG1 NEK2 NF2 NOTCH3 NOTCH4 NR1D1 NRP1 NTS OPTN PBK PCDH1 PCLAF PDGFA PDGFC PDGFRA PDXK PDZK1IP1 PECAM1 PEG3 PER1 PHLDA1 PIK3IP1 PIK3R1 PIK3R3 PKD1 PKP1 PLA2G3 PLAC1 PLAC8 PLAUR PLD2 PLEKHO1 PLK1 PLK3 PLK4 PMAIP1 POLA1 PPARA PRC1 PRKAR1B PRKCE PRKCH PRKD1 PRKG2 PRLR PRR5 PTK6 PTPN22 PTPRC PTPRR RABGEF1 RAC2 RARB RELB RERG RGL3 RGS2 RGS4 RORC RPS6KA5 RRM1 RUNX2 SAE1 SATB1 SCG2 SCIN SERTAD1 SESN1 SFRP1 SKP2 SLC12A6 SLC19A1 SLC29A1 SLC52A1 SLC6A4 SLC7A11 SMOX SOCS6 SPRY2 SRGN SST ST3GAL2 STIL STK17B SYK TAC1 TACC1 TACSTD2 TBC1D8 TBX2 TCF19 TEK TFAP2C TFF2 TFPI TGFB2 TGFBI TGFBR3 TIAM1 TIMELESS TIMP3 TMSB10 TNFRSF12A TNFRSF13B TNFRSF17 TNFRSF1B TNK2 TP53I11 TP53INP1 TPMT TPX2 TREX2 TRIM25 TSC22D3 TSPAN3 TSPO TTK TYMS UBE2B UBE2C UCHL1 UHRF1 VAV2 VEGFC VIM VLDLR WNK2 XBP1 XDH ZFP36L1 ZMIZ1

Column: pone.0007609.s001.xls-Metabolic_disease-2000-2009_Ingenuity_Systems_Inc_All_rights_reserved
Genes (125): ACAT2 ACE ADA ADORA2B ADRB1 AGPS AGT AGTR1 AKR1B1 ALDH2 AMN AMY2A ANXA1 APOB APOC2 AQP1 AR ATP1A2 AVPR2 B2M BTC C3 CA12 CA13 CA2 CA4 CBS CCN2 CD1D CD200 CD36 CD52 CDS1 CEBPA CHP2 CP CPS1 CUBN CYBA CYBB DCLK1 DDAH1 DGAT2 DHCR7 DIO1 E2F2 ENPP1 ETS1 FABP2 FABP4 FASN FBP1 FDFT1 FDPS GAL GALE GBA2 GBE1 GCG GCH1 GPAM GRP GSN GSTA5 HBEGF HEXB HIF1A HK2 HLA-C HMGCR HNF4A HSPB1 ID1 IDH1 IGFBP3 IGFBP7 IL18 IL1RN IL6ST ITGAL ITGB2 ITPR3 LDLR LPL LRP1 MCM6 MMAB MT1F MTHFR NAGS NMU NTS OTC PC PDE7A PHYH PIK3R1 PKLR PPARA PPARGC1A PRKCE PRLR PRODH PSAT1 PTPN22 RGS1 RRM2B RUNX2 SCNN1B SKP2 SLC2A9 SLC39A4 SLC3A1 SLC40A1 SLC6A4 SLC7A9 TAC1 TACSTD2 TIMP3 TNFRSF1B TPMT TTR VLDLR WNK4 XDH

Column: pone.0007609.s001.xls-Cell_cycle-2000-2009_Ingenuity_Systems_Inc_All_rights_reserved
Genes (151): AGT ANLN ANXA1 AP2A2 AR AREG ARRB1 ASPM AURKA AURKB BCL3 BECN1 BIK BIRC5 BRCA1 BTC BUB1B CABLES1 CAMK2N1 CAV1 CCNA2 CCNB1 CCNF CDC20 CDC25B CDC45 CDC6 CDCA5 CDCA8 CDKN1A CDKN1C CEBPA CENPB CHEK1 CIT CKS1B CLCN2 DBF4 DCLK1 DCN DNMT1 DTYMK DUSP9 E2F2 E2F6 EGFR EGR1 EPB41L1 ERCC6L ERRFI1 ESPL1 FABP1 FANCA FASN FOSL1 FOXM1 FYN GAB2 GAL GHR GJA1 GORASP1 GRP HBEGF HCFC1 HDAC1 HELLS HIF1A HLA-DQA1 HNF4A HPGD ID1 IER3 IGFBP3 IGFBP7 IL6R INCENP ITGAV JMY KIF11 KIF20A KIF20B KIF22 KIF23 KIF2C KLF9 KLHL2 KNTC1 LATS2 MAD2L1 MAP2K1 MCM2 MCM7 MKI67 NCAPG2 NCAPH NDRG1 NEK2 NEK6 NF2 NUF2 NUSAP1 PDGFRA PIK3R1 PKD1 PLA2G10 PLAC1 PLAC8 PLAUR PLK1 POLA1 POLE PPARA PPP2R2A PRC1 PRKCE PRKCH PROS1 PTPN22 PTPRC RACGAP1 RAD51 RAD54L RARB RRM2B RUNX2 SACM1L SCIN SESN1 SKP2 SMC2 SPC25 SPRY2 SST STIL SYK TAC1 TEX15 TGFB2 TOP2A TP53INP1 TPX2 TRIM25 TRIP13 TTK TYMS UBE2C UHRF1 VEGFC XBP1 YWHAG

Column: pone.0007609.s001.xls-Cellular_movement-2000-2009_Ingenuity_Systems_Inc_All_rights_reserved
Genes (196): ABCC1 ACKR3 AGT AGTR1 ALCAM ANGPT4 ANLN ANXA1 APLNR APOB AR AREG ARHGAP35 ARPC1B ARRB1 AURKA AURKB BTC C3 CADM1 CAPN1 CAT CAV1 CCDC88A CCL25 CCL28 CCN2 CCNB1 CD36 CD48 CD53 CDC20 CDH11 CDH2 CDKN1A CENPB CFB CIT CLDN4 CLIC4 CORO1A CTSE CTSS CXCR4 CYP2J2 CYTIP DCLK1 DCN DKK3 DOCK1 DOK1 DRD3 E2F2 EBF1 EFNA1 EGFR EGR1 ENAH EPHA2 EPHB2 EPHB3 ERRFI1 ETS1 FABP4 FAP FBLN1 FGF13 FGL2 FHL2 FOSL1 FOXM1 FST FYN G6PD GAB2 GBA2 GEM GIPC1 GJA1 GJB2 GNA11 GRP GSN GUCY1A1 GUCY1B1 HBEGF HCK HIF1A HMGCR HMMR HSPB1 ID1 IGF2BP1 IGFBP3 IL18 IL1RN IL6R IL6ST INCENP ITGAL ITGAV ITGB2 KIF20A KIF20B KIF23 KLF2 LAMB1 LATS2 LDLR LOX LRP1 LRP8 MAFB MAP2 MAP2K1 MAPK11 MCAM MIA MSN MUC4 MYLK NAV1 NBL1 NF2 NMU NR1D1 NRP1 NTS NUSAP1 OLR1 PARD6B PBK PDGFA PDGFRA PECAM1 PIK3IP1 PIK3R1 PKD1 PLA2G10 PLAC1 PLAUR PLCB3 PLD2 PLK1 POU2AF1 PPARA PRAP1 PRC1 PREX1 PRKCE PRKD1 PROCR PTK6 RAC2 RAC3 RACGAP1 RARRES2 REPS2 RGS1 RGS4 RTN4 RUNX2 SCG2 SDC1 SELPLG SFRP1 SIGLEC12 SKP2 SLC12A6 SP100 SPRY2 SST ST8SIA4 SYK TAC1 TEK TFAP2C TFF2 TFPI TGFB2 TGFBI TGFBR3 TIAM1 TIMP3 TNFRSF12A TNFRSF1B TNK2 TOP2A TSPAN3 VANGL1 VAV2 VEGFC VIM VNN1 WASF1 XDH

Column: pone.0007609.s001.xls-Cellular_assembly_organization-2000-2009_Ingenuity_Systems_Inc_All_rights_reserved
Genes (96): ACE ACTA1 AGT ANLN AR ARHGAP6 ARHGEF10L AURKA AURKB BIRC5 BRCA1 BUB1B CAPG CAPN1 CAV1 CCDC88A CCN2 CCNA2 CCNB1 CDC42EP2 CDC6 CDKN1A CIT DCLK1 EGFR EPHB2 EPHB3 ESPL1 FHL1 GJA1 GJC1 GNA11 GNG2 GRP GSN HCFC1 HELLS HNF4A ID1 INCENP KIF11 KIF20B KIF22 KIF23 KIF2C KLF2 KRT18 LATS2 MAD2L1 MAP2 MAP2K1 MAPK11 MCM4 MPP7 MT1E MT1F MYOM1 NCAPG2 NCAPH NDRG1 NEK2 NEK6 NET1 NF2 NUF2 NUSAP1 PARD6B PDGFA PIK3R1 PLAUR PLK1 PRC1 PRKCE RAC2 RAC3 RDX SACM1L SCIN SKP2 SMC2 SPC25 SPRY2 SST STMN2 SYK SYT1 TESK2 TIAM1 TOP2A TPX2 TSGA10 TUBGCP4 UBE2B VAV2 VIM WASF1

Column: pone.0007609.s001.xls-DNA_replication_repair-2000-2009_Ingenuity_Systems_Inc_All_rights_reserved
Genes (119): ADA ADK ADORA2B ADRB1 AGT AGTR1 AR AREG ARRB1 AURKA AURKB BCL3 BIK BIRC5 BRCA1 BTC CAT CAV1 CCDC88A CCNA2 CCNB1 CD53 CDC45 CDC6 CDCA5 CDKN1A CDKN1C CEBPA CHEK1 CIT DBF4 DCLK1 DNMT1 E2F2 EFEMP1 EGFR ENTPD1 ERRFI1 ESPL1 FEN1 FOXM1 FYN GAB2 GCG GJA1 GRP GUCY1A1 GUCY1B1 HBEGF HCFC1 HDAC1 HELLS HSPA1B HSPB1 ID1 IGFBP3 IL1RN IL6ST INCENP KIF11 KIF22 KIF23 KIF2C KLF2 KRT7 LATS2 LDLR MAD2L1 MAF MAP2K1 MCL1 MCM2 MCM3 MCM5 MCM7 NCAPG2 NCAPH NDRG1 NEK2 NEK6 NF2 NTS NUF2 NUSAP1 PCLAF PDGFA PDGFRA PIK3IP1 PIK3R1 PIK3R3 PLK1 POLA1 POLD3 POLE POLG2 PRC1 PRIM1 PRKD1 PROS1 PTPN22 RAD51 RGS4 RUNX2 SACM1L SKP2 SLC29A1 SMC2 SPC25 SRGN SYK TAC1 TGFB2 TGFBR3 TIAM1 TIMELESS TOP2A TPX2 UBE2B UHRF1

Column: pone.0007609.s001.xls-Lipid_metabolism-2000-2009_Ingenuity_Systems_Inc_All_rights_reserved
Genes (129): ABCC1 ACAT2 ACOT9 ACSL1 ACSL4 ADA AEBP1 AGPS AGT AKR1B1 ALDH1A3 ANXA1 APOB APOC2 ARRB1 ASPA B4GALT6 C3 CAT CAV1 CBS CD36 CDS1 CEBPA CES4A CHKB CHPT1 CNBP CTSS CYBB CYP2C8 CYP2D6 CYP2J2 CYP39A1 CYP51A1 DGAT2 DHCR7 DLAT DOK1 DRD3 EGFR ELOVL1 ETNK1 FABP1 FABP2 FABP4 FADS1 FAR1 FAR2 FASN FDFT1 FDPS G6PD GCG GNA11 GPAM GRP HEXB HIF1A HMGCR HNF4A HPGD IDH1 IDI1 IGFBP7 IL18 IL1RN ITGAL ITGB2 LDLR LIPG LIPH LPCAT4 LPL LRAT LRP1 LSS MLXIPL MOGAT2 MSMO1 MSN MT1E MT1F MVK NMU NQO1 NR1H4 NTS OLR1 PDGFRA PHYH PIK3R1 PLA2G10 PLA2G2D PLA2G3 PLA2G4F PLD2 PLSCR2 PNLIPRP2 PON3 PPARA PPARGC1A PRKCE QKI RARRES2 RDH16 SAA2 SACM1L SCD5 SELENOP SERINC1 SLC27A2 SLC27A4 SLC51B SLCO2A1 SOAT1 SQLE ST3GAL6 SULT2B1 SYK SYNJ1 SYNJ2 TAC1 TEK UGT8 VIM VLDLR XBP1 XDH

Column: pone.0007609.s001.xls-Small_molecule_biochemistry-2000-2009_Ingenuity_Systems_Inc_All_rights_reserved
Genes (208): ABCC1 ACAT2 ACOT9 ACSL1 ACSL4 ADA AEBP1 AGPS AGT AKR1B1 AKR1B10 ALDH1A3 ANXA1 APOB APOC2 ARG2 ASPA AURKA B3GALT5 B4GALT6 BCAT2 C3 CAT CAV1 CBS CCNB1 CD36 CDS1 CEBPA CES4A CHEK1 CHKB CHPT1 CNBP CP CSNK1E CTSS CYBA CYBB CYP2C8 CYP2D6 CYP2J2 CYP39A1 CYP51A1 DCLK1 DDAH1 DGAT2 DHCR7 DLAT DOK1 DRD3 DUSP3 DUSP4 DUSP6 DUSP9 EGFR ELOVL1 ENPEP EPHB2 ETNK1 EYA2 FABP1 FABP2 FABP4 FADS1 FAR1 FAR2 FASN FDFT1 FDPS FUT9 FYN G6PD GCG GNA11 GPAM GRP GUCY1A1 GUCY1B1 HCK HEXB HIF1A HK1 HMGCR HNF4A HPGD IDH1 IDI1 IDO1 IGFBP3 IGFBP7 IKBKE IL18 IL1RN IL6R IL6ST ITGAL ITGB2 LATS2 LDLR LIPG LIPH LOX LPCAT4 LPL LRAT LRP1 LSS MAOB MAP2 MAP2K1 MAPK11 MARK1 MERTK MLXIPL MOGAT2 MSMO1 MSN MT1E MT1F MTHFR MVK MYLK NEK6 NMU NQO1 NR1H4 NTS OAT OLR1 OTC PDGFA PDGFC PDGFRA PECAM1 PHYH PIK3R1 PLA2G10 PLA2G2D PLA2G3 PLA2G4F PLD2 PLK3 PLK4 PLSCR2 PNLIPRP2 PON3 PPARA PPARGC1A PPM1J PPP2R2A PRKACB PRKAR1B PRKCE PRKCH PRKD1 PRKG2 PRMT2 PTK6 PTPN22 PTPRC PTPRR QKI RAC2 RARRES2 RDH16 RORC RPS6KA5 SAA2 SACM1L SCD5 SELENOP SERINC1 SLC1A4 SLC22A3 SLC27A2 SLC27A4 SLC39A4 SLC39A5 SLC3A1 SLC51B SLC7A9 SLCO2A1 SOAT1 SQLE SRR ST3GAL2 ST3GAL6 STK17B SULT2B1 SYK SYNJ1 SYNJ2 TAC1 TEK TESK2 TGFB2 THNSL2 TNK2 TOP2A TTK TWF1 UGT8 VIM VLDLR WNK4 XBP1 XDH

Column: pone.0007609.s001.xls-Molecular_transport-2000-2009_Ingenuity_Systems_Inc_All_rights_reserved
Genes (92): ABCC1 ACSL1 ADA ADRB1 AEBP1 AGT AGTR1 AKR1B1 APOB ATP2A2 C3 CACNA2D1 CAV1 CBS CD36 CEBPA CTSS CYBB DGAT2 DOK1 EGFR FABP1 FABP2 FABP4 FASN FDFT1 GCG GCH1 GNA11 GNB4 GPAM GRP GSN HIF1A HMGCR HNF4A HOMER2 HPGD IDH1 IGFBP3 IL18 IL1RN IL6R IL6ST ITGAL ITGAV ITPR3 LDLR LIPG LPL LRP1 LSS MSN NMU NQO1 NR1H4 NTS OLR1 PDGFRA PECAM1 PIK3R1 PLA2G10 PLA2G2D PLA2G3 PLA2G4F PLAUR PLD2 PON3 PPARA PPARGC1A PRKCE SAA2 SATB1 SCD5 SLC19A1 SLC1A4 SLC22A3 SLC27A2 SLC27A4 SLC3A1 SLC51B SLC7A9 SLCO2A1 SOAT1 SYK SYNJ1 TAC1 TEK VIM VLDLR XBP1 XDH

Column: pone.0007609.s001.xls-Cell_morphology-2000-2009_Ingenuity_Systems_Inc_All_rights_reserved
Genes (90): ADA ADRB1 AGT ANK2 ANXA1 AQP1 AQP3 AQP4 ASPN ATP2A2 BMP8B CADM1 CAPG CAV1 CCNA2 CDKN1A CDKN1C CEBPA CLCN2 CORO1A DKK3 DOCK1 E2F2 EGFR EGR1 ENPP1 EPB41L1 EPHB2 EPHB3 FABP2 FASN FOSL1 FOXM1 FST FYN GBA2 GCG GEM GHR GJA1 HBD HCK HNF4A IGFBP3 IGFBP7 IL18 IL6R IL6ST ITGAL ITGAV ITGB2 KLF2 KRT18 LPL LRP1 LRP8 MAF MAP2 MARCKSL1 MERTK MIA MT1F MYLK MYOM1 NF2 PECAM1 PHLDA1 PLA2G12A PLAUR PLCB3 PLK3 PPM1E PRKCE PRKD1 RARB RTN4 RUNX2 SFRP1 SLC12A6 SLC14A1 SLC20A1 SYK TIAM1 TIMP3 TNFRSF1B TNK2 TNNI1 TRPV6 VEGFC VIM

Column: pone.0007609.s001.xls-Cell_signaling-2000-2009_Ingenuity_Systems_Inc_All_rights_reserved
Genes (44): ADRB1 AGT AGTR1 APOC2 ATP2A2 CACNA2D1 CAT CD36 CD48 CD79A CD79B CHST15 DDAH1 EFNA1 EGFR FYN GNA11 GNB4 GRP GSN GUCY1A1 GUCY1B1 HCK HOMER2 IL6R IL6ST ITGAL ITGAV ITGB2 ITPR3 MT1E MT1F NEK2 NF2 NMU NTS PECAM1 PLAUR PTK6 PTPN22 PTPRC SYK TAC1 VEGFC

Column: pone.0007609.s001.xls-Organismal_injury_abnormality-2000-2009_Ingenuity_Systems_Inc_All_rights_reserved
Genes (37): ABCC1 ACE AGT AGTR1 AMBP ANXA1 AREG ARG2 BECN1 C3 CBS CDKN1A CFB EGR1 ENTPD1 GCG HCK HIF1A IL18 IL1RN IL6R ITGAL ITGB2 KRT18 LDLR LPL MT1E MT1F NR1H4 PON3 PPARA PRKCE RDX SAA2 TAC1 TNFRSF1B VNN1

Column: pone.0007609.s001.xls-Immunological_disease-2000-2009_Ingenuity_Systems_Inc_All_rights_reserved
Genes (135): ABAT ACE ACTA1 ADA ADRB1 AGT AGTR1 ALCAM ALDH2 ANXA1 ANXA3 AR AREG ARRB1 ATP1A2 B2M BCL3 BIK BIRC5 BMP1 BRCA1 BTC C3 CAT CCL25 CCNB1 CD1D CD200 CD36 CD48 CD52 CD68 CD79A CD79B CDKN1A CFB CHEK1 CTSS CXCR4 CYBA CYBB DCN E2F2 EFNA1 EGR1 EPHA2 EPHA4 ETS1 FABP4 FOXN1 FYN GAB2 GABRB1 GABRP GINS2 GRP GSN HCK HIF1A HLA-B HLA-C HLA-DQA1 HLA-E HMGCR HSPB1 HSPB8 HTR2B ID1 IDI1 IDO1 IER3 IGFBP3 IGFBP7 IKBKE IL18 IL1RN IL6R IL6ST IRF4 ITGAL ITGB2 ITPR3 KIF11 KLF2 LDLR MAPK11 MBD1 MCL1 MERTK MLPH MSN MVK NAIP NQO1 PDGFRA PECAM1 PER1 PIK3R1 PLAUR POLA1 POLE POU2AF1 PPARA PRIM1 PTPN22 PTPRC RAC2 RAD52 RCSD1 RGS13 RORC RRM1 SAA2 SATB1 SIGLEC12 SLC6A4 SLFN5 SOAT1 SORL1 STK17B SYK TAC1 TGFB2 TIAM1 TLR1 TNFRSF13B TNFRSF17 TNFRSF1B TOP2A TYMS UNC13D VEGFC VIM XBP1 YES1

Column: pone.0007609.s001.xls-Inflammatory_response-2000-2009_Ingenuity_Systems_Inc_All_rights_reserved
Genes (12): CAPG CAV1 CORO1A GSN HCK ITGAV ITGB2 PECAM1 PPARA PRKCE SELPLG SYK

Column: pone.0007609.s001.xls-Drug_metabolism-2000-2009_Ingenuity_Systems_Inc_All_rights_reserved
Genes (8): ABCC1 CAT CYP2D6 MAOB NTS SLC19A1 TOP2A XDH

Column: pone.0007609.s001.xls-Inflammatory_disease-2000-2009_Ingenuity_Systems_Inc_All_rights_reserved
Genes (132): ABCC1 ACE ACTA1 ADA ADAMTS15 ADORA2B ADRB1 AGT AGTR1 ALCAM ALDOB ANKH APOB AQP1 AREG ARG2 ARRB1 ASPN ATP1A2 AZGP1 B2M BCL3 BMP1 BTC C3 CA12 CA13 CA2 CA4 CACNA2D1 CAT CCL28 CCNB1 CD1D CD200 CD36 CD48 CD52 CD68 CD79A CD79B CDC20 CDC25B CDKN1A CFB CTSS CXCR4 CYBB EGR1 ENPP1 EPHA2 FABP4 FDFT1 FYN GABRB1 GABRP GHR GINS2 GPT GRP HBA2 HBEGF HCK HLA-B HLA-C HLA-DQA1 HLA-E HMGCR HMMR HPGD HSPB8 HTR2B IDI1 IGFBP3 IGFBP7 IL17D IL18 IL1RN IL6R IL6ST ITGAL ITGB2 JCHAIN KLC1 LDLR MAPK11 MBD1 MCL1 MCM5 MT1F PDE7A PDGFA PDGFRA PECAM1 PER1 PIK3R1 PLA2G10 PLAUR POLA1 POLE PPARA PRKCE PROCR PTPN22 PTPRC RAPH1 RARB RARRES2 RCSD1 RELB RRM1 SAA2 SEC62 SERPINI1 SLC1A4 SLC51B SLC6A4 SLFN5 SORL1 STK17B TAC1 TIMP3 TLR1 TNFRSF13B TNFRSF1B TOP2A TP53INP1 TUBA4A TYMS VIM XDH YES1
